Source: Rummagene, which extracts columns of genes from supplementary tables. Genes are given as human symbols even where the study used another organism, and not in the table's order.

Genes (6): EGFR EPHA1 ERBB4 HCK LCK SRC
Column: vdad066.nxml--Kinase
Caption: **Table 1**  WSD-0922 Inhibition of Epidermal Growth Factor Receptor and Other KinasesEGFREPHA1SRCHCKLCKLYNaHER4

Genes (5): AP2B1 LDLR MAPK7 SPRED1 SPRY1
Column: vdad066.pdf-9-Unnamed_2

Paper: PMC10263119
